Paper: PMC7877457
Source: Rummagene, which extracts columns of genes from supplementary tables. Genes are given as human symbols even where the study used another organism, and not in the table's order.

Column: ENEURO.0286-20.2020.nxml--Sequence
Caption: 5 min and then washed twice with imaging buffer to remove unbound probe. See **Table 2**  Docking strand and imaging probe sequences used in PRISMp1p2p3p4p5p6p7p8p9p10p11p12
Genes (5): EXOSC2, EXOSC9, EXOSC10, EXOSC8, EXOSC6
